Gene lists read by software from the paper's tables and supplementary files (Rummagene). Names were converted to human gene symbols, whatever the organism studied; row order is not kept.

Genes (19): ARNT BCHE ELAVL4 FLT1 FLT4 HIF1A HIF3A INSIG1 KDR LPL PDGFD PLAT RARB SIRT1 SREBF1 VEGFA VLDLR VNN1 VWF
Column: 1753-6561-5-S9-S121.nxml--Gene
Caption: Overall performance of collapsing methods is presented as ROC curves (Figure **1**)  Averaged −log(P) across 200 replicates from collapsing methods for Q1 and Q2 at the true causal genesQ1ARNTELAVL4FLT1FLT4HIF1AHIF3AKDRVEGFAQ2BCHEINSIG1LPLPDGFDPLATRARBSIRT1SREBF1VLDLRVNN1VNN3VWF

Paper: PMC3287846
